Source: Rummagene, which extracts columns of genes from supplementary tables. Genes are given as human symbols even where the study used another organism, and not in the table's order.

Genes (33): TPM3, NEFM, LDHAL6A, LTBP1, PKM, MPO, ENO1, P4HB, PGAM1, MYL9, ALB, CFL1, CALR, MYH14, ACTB, HSPA5, CDC37, LDHB, ARPC2, TUBB, TPM1, PGAM4, CBX3, GAPDH, ALDOA, RAP1B, THBS1, FGG, CAP1, LDHC, PGD, GSN, ACTN1
Column: v1.xml-Table_2-Gene_symbol

Paper: PMC5779619
